Paper: PMC11887346
Gene lists read by software from the paper's tables and supplementary files (Rummagene). Names were converted to human gene symbols, whatever the organism studied; row order is not kept.

Column: 40104_2025_1174_MOESM8_ESM.xlsx-Sheet1-Table_S2_Primers_used_for_quantitative_real-time_PCR
Genes (25): ACACA, ACTB, ALDOA, ALDOC, ARG2, BNIP3, CIDEB, COXFA4L2, EGLN1, EGLN3, ELOVL4, FADS6, GK, HIF1A, HIF3A, HK2, HSPA6, LDHA, PC, SDS, SLC16A3, SLC2A1, SLC2A3, VEGFA, VLDLR

Column: 40104_2025_1174_MOESM9_ESM.xlsx-Sheet1-Unnamed_1
Genes (267): AADACL3, ABCC11, ABHD12B, ABHD18, ADAP2, ADM, ADRA2A, AFMID, AGBL3, AK4, AKAP12, ANGPT2, ANGPTL4, ANKRD37, ANKRD53, ANO4, ANPEP, APLN, APOLD1, AQP1, ARG1, ARHGEF38, ARRDC2, ARSD, ASB9, B4GALNT1, BARX2, BCL11A, BEND5, BHLHE41, BMP2, BNIP3, C1QTNF3, C1S, C2, C20orf202, CA12, CA9, CABP1, CARMIL2, CASKIN1, CATSPERD, CAVIN2, CCDC157, CCDC183, CCDC184, CCDC87, CCNG2, CD101, CDA, CFAP210, CHCHD6, CHDH, CHI3L1, CHRND, CHST8, CIART, CIB3, CIDEB, CITED2, CKM, COL8A2, COXFA4L2, CPO, CRABP2, CRACD, CRB2, CSPG5, CXCL5, CXCR6, CYP1A1, CYP26B1, DAPK2, DDIT4, DDIT4L, DHRS9, DNAI7, DNASE1L2, DPF3, DSPP, EAF2, ECI1, ECM2, EDN2, EFCAB3, EGLN1, EGLN3, ELF3, EPO, ERO1A, FA2H, FADS6, FAM133A, FAM13A, FAM167A, FAM229B, FAM78A, FGF21, FGF23, FNIP2, FOXN2, FOXQ1, FSD1L, FXYD7, FYN, FZD9, GALNT18, GARIN1A, GDF9, GNB3, GPR155, GPR17, GPR25, GPR61, GXYLT2, GZF1, HAS1, HES4, HEY2, HIF3A, HIPK4, HK2, HNF4G, HOXA4, HSD17B1, HSD17B14, HSPA6, IFIT1, IGFBPL1, IGLON5, INHA, ISLR2, ITGB2, JAKMIP3, KANK2, KBTBD11, KCNK3, KCTD11, KCTD16, KDM3A, KDM4B, KIF19, KLK9, KRT222, KRT84, LAMA2, LTB4R, LTB4R2, MAMSTR, MANEAL, MFAP2, MKRN3, MMRN2, MSI1, MSMP, MXI1, MXRA5, NCMAP, NDRG1, NEURL1, NFATC4, NHS, NLRP5, NODAL, NOS2, NPAS1, NPNT, NXNL2, NXPH4, OXTR, P4HA1, PABPC5, PARP3, PDE4C, PDK1, PELI3, PFKFB3, PGF, PGR, PHF21B, PHYHIP, PKIA, PLAC8, PLAC8L1, PLAC9, PLAG1, PLBD1, PLEKHF1, PLVAP, PNPLA8, POFUT4, PPDPFL, PPP1R3C, PPP1R3G, PRAP1, PRDM16, PROKR2, PTGES, RAB33A, RAB42, RASGEF1A, RASGEF1C, RASSF2, RAVER2, RBM20, REC8, RFTN2, RIMKLA, RNASE10, RNF222, RORA, SAMTOR, SCN2A, SDR16C5, SDS, SEMA3G, SHANK1, SHC2, SLC16A3, SLC22A16, SLC25A36, SLC2A1, SLC2A3, SLC4A9, SLC6A7, SMOC2, SNX22, SOCS1, SOX8, SPON2, SRL, STAC, STC1, STC2, STMND1, TBR1, TCEA3, TDRD6, TMEM119, TMEM140, TMEM170B, TMEM204, TMEM255B, TMEM26, TMEM35A, TMEM95, TNFRSF11B, TNFRSF19, TNFRSF4, TTC16, TTC23L, TTC24, TTC9B, TTPA, UNC5A, UPP1, VEGFA, VLDLR, WASF1, WIPF1, ZC3H6, ZFYVE26, ZNF25, ZNF292, ZNF395, ZNF548, ZNF791

Column: 40104_2025_1174_MOESM10_ESM.xlsx-Sheet1-Unnamed_1
Genes (738): ABCA2, ABCA7, ABCA9, ABHD12B, ABHD18, ACACA, ACADSB, ACER2, ACHE, ACKR3, ACOT11, ACOXL, ACVRL1, ADAMTS10, ADAMTS7, ADAMTS9, ADAMTSL2, ADAP2, ADCY4, ADM, ADSS1, AK4, AK9, AKAP12, AKR1A1, ALDH1B1, ALDOA, ALDOC, ALK, ALKBH1, ALPL, AMACR, AMN, AMTN, ANGPT2, ANGPT4, ANGPTL4, ANKLE1, ANKRD1, ANKRD37, ANO1, ANPEP, ANXA13, APLN, APLP1, APOBEC1, APOL3, APOLD1, ARG2, ARHGEF15, ARHGEF25, ARHGEF38, ARL14EPL, ARRDC2, ARSD, ARSI, ASAP1, ASB2, ASIC1, ATAD3A, ATXN7L2, B3GALNT1, B3GAT1, B4GALNT1, BARX2, BCAS1, BCL11A, BCL2L14, BDH1, BEND5, BEST1, BHLHE41, BLNK, BMP2, BNIP3, BNIP3L, BOP1, BYSL, C1QTNF1, C1QTNF3, C1S, CA12, CA9, CABP1, CABP7, CACNA2D2, CAD, CALCRL, CAMK2A, CARD9, CARMIL2, CASKIN1, CCDC154, CCDC181, CCDC183, CCDC184, CCDC86, CCDC87, CCDC88B, CCIN, CCKBR, CCL20, CCM2L, CCN3, CCN5, CCNG2, CCNJ, CCR8, CDH4, CDHR5, CDK5R2, CDKL5, CDKN2D, CDNF, CELA1, CELA3B, CEMIP, CEP41, CERS1, CFAP206, CFAP20DC, CHDH, CHI3L1, CHN1, CHRD, CHRM4, CHST6, CIART, CIDEB, CITED2, CKM, CLDN23, CLEC2A, CLEC3B, CLUH, CLXN, CNPY1, CNTFR, CNTN2, CNTNAP1, COA7, COL11A1, COL27A1, COL5A1, COL8A2, COXFA4L2, CPNE8, CPVL, CRABP2, CRACD, CRB2, CRLF1, CSF2, CSPG5, CTH, CTSL, CTU1, CX3CL1, CXCL14, CXCL5, CXCL8, CXCR4, CYP26B1, CYP3A4, CYP3A5, CYSRT1, DAB1, DACT2, DBP, DBR1, DDC, DDIT4, DDIT4L, DDO, DDX21, DDX49, DDX56, DENND3, DEUP1, DGKI, DHH, DIMT1, DLL4, DLX4, DNAH17, DNAH7, DNAI1, DNAI2, DPF3, DPP4, DPT, DUOXA2, DYNLRB2, EAF2, ECE2, ECI1, EDN2, EFEMP1, EFNA3, EFNB2, EGFL7, EGLN1, EGLN3, EHHADH, ELF3, ELOVL4, EN2, ENDOU, ENOX1, ENTREP1, EPHA10, EPO, EREG, ERO1A, ESM1, ESPN, ETNPPL, EVPL, EXOG, FA2H, FADS6, FAH, FAM13A, FAM162A, FAM163A, FAM167A, FAM174B, FAM180A, FARSA, FBXL16, FCMR, FDXACB1, FGF23, FGF7, FGFR3, FGL2, FHAD1, FNDC11, FSD1, FTSJ3, FXN, FXYD1, FZD9, GABRE, GAL3ST3, GALNT18, GALNT8, GAPDH, GARIN1A, GBE1, GBP4, GDF15, GEMIN4, GHR, GIPC3, GJA9, GK, GLDC, GNAL, GNL3, GNLY, GPATCH4, GPR132, GPR146, GPR151, GPR155, GPR17, GPR19, GPR25, GPR37L1, GPR85, GPRIN3, GPT2, GRIK5, GRIN2D, GRM7, GRWD1, GTPBP4, GUCY2D, GXYLT2, GYS1, H2BC21, HBEGF, HBM, HCFC1R1, HES4, HGH1, HHAT, HIC2, HIF3A, HK2, HK3, HOXA4, HPDL, HPSE, HRC, HRCT1, HS3ST3B1, HSD17B1, HSPA8, HYI, IFIT2, IFIT3, IGFALS, IGFBP2, IGFBP3, IGFBP6, IGFBPL1, IGFL1, IGSF6, IGSF9B, IHO1, IL2RG, IL33R, IMP4, INSM2, ITGB2, JAG2, JAKMIP3, JMJD6, KANK2, KANK3, KBTBD11, KCNA4, KCNC3, KCNE4, KCNK3, KCNMB1, KCTD11, KDM3A, KDM4B, KDR, KIAA0408, KIF17, KLHL3, KLK5, KPNA7, KREMEN2, KRI1, KRT1, KRT15, KRT19, KRT72, KRT74, KRT78, KRT85, KRT86, LBH, LCK, LCN2, LDHA, LGI3, LIF, LIMS2, LMAN1L, LOX, LOXL2, LRAT, LRIG1, LRRC15, LRRC25, LRRC56, LRRC71, LSMEM1, LTB4R, LTB4R2, LTBP4, LTV1, LUC7L, LYAR, MAGED4B, MAN1C1, MAP2K6, MAPK12, MAPK15, MB, MEDAG, MEGF6, MEIS1, METTL1, METTL13, METTL27, MFNG, MGAT3, MICU1, MLXIPL, MMP25, MPI, MPL, MPP2, MRGPRF, MRM3, MROH7, MRPL15, MRTO4, MSI1, MSLN, MSTN, MTERF2, MTFP1, MTR, MUC4, MXI1, MXRA5, MYBBP1A, MYBPC2, MYH11, MYO16, MYOZ1, MYRFL, NAALADL1, NAP1L5, NAV3, NCF2, NCKIPSD, NCMAP, NDRG1, NDRG2, NDRG4, NDUFAF4, NDUFAF6, NEFM, NEK10, NEURL1, NFATC1, NFATC2, NFATC4, NHERF4, NHS, NIM1K, NIP7, NKAPL, NLGN2, NLRC5, NOC4L, NODAL, NOL6, NOL9, NOP2, NOP56, NOP58, NOS2, NOS3, NPAS1, NPB, NPNT, NPY1R, NRN1, NRXN2, NT5C3B, NT5E, NTNG2, NUAK1, NXNL2, NXPH4, NYX, OPRL1, OTX1, OVCH1, OXTR, P2RX2, P4HA1, PABPC4L, PADI1, PAMR1, PARP3, PCDH10, PCDHAC2, PCSK5, PDE1B, PDE4C, PDGFB, PDK1, PDLIM4, PDSS1, PELI3, PFKFB3, PFKL, PGF, PGK1, PGM5, PHF21B, PHLDA2, PHYHD1, PIM2, PINX1, PKD2L1, PKIA, PLA2G3, PLAC8, PLAG1, PLBD1, PLEKHF1, PLEKHS1, PLOD1, PLOD2, PLXNC1, PNMA8A, PNPLA8, POFUT4, POGLUT3, POLR1A, POLR1C, POLR1G, POLR3D, POP1, POSTN, PPAN, PPDPFL, PPP1R16B, PPP1R3C, PPP1R3G, PPRC1, PRDM6, PRELP, PRKAR1B, PRMT5, PROKR2, PRR19, PRRT4, PRSS33, PSEN2, PTGES, PTGES2, PTGS2, PTH2R, PTPRH, PTRH1, PTX3, PYGM, RAB33A, RAB3B, RAC2, RAD9B, RAMP3, RASAL3, RASD2, RASGEF1A, RASSF2, RAVER2, RCL1, RCSD1, RELN, REXO4, RFLNB, RFTN2, RGL1, RGS16, RGS4, RIMKLA, RIOK1, RNASE10, RNF208, ROR2, RORA, RORC, RPIA, RPUSD2, RRP36, RRP8, RRP9, RRS1, RSPH3, RXFP3, RYR1, S100A13, S100B, SACK1E, SALL2, SAMD14, SCEL, SCGB1C1, SCN2A, SCNN1G, SDAD1, SDR42E2, SDS, SEMA3B, SEMA3E, SEMA3G, SEMA6D, SEPTIN3, SERPIND1, SFRP5, SFXN2, SH3GL3, SHANK3, SHE, SHMT1, SIAE, SLC12A8, SLC15A5, SLC16A3, SLC16A6, SLC22A16, SLC24A1, SLC25A22, SLC25A35, SLC25A36, SLC2A1, SLC2A11, SLC2A2, SLC2A3, SLC2A9, SLC30A2, SLC38A3, SLC39A2, SLC52A3, SLC5A6, SLC7A7, SLIT1, SMIM1, SMIM32, SMOC2, SMPD3, SNAI3, SOCS1, SOX5, SPACDR, SPEM1, SPIN4, SPOCD1, SPOCK2, SPON2, SPRY4, SPX, SRL, SSC5D, SSPN, SSUH2, STC1, STC2, STEAP4, STX19, STX1B, SURF2, SURF6, SYNGR3, SYPL2, SYT11, SYT12, SYT17, TAF9B, TBC1D16, TBC1D30, TBX15, TCAIM, TCEA2, TCEA3, TCF7L1, TDRD6, TERT, TEX12, TF, TFEC, TGFBI, TGM3, THPO, TIMM8A, TLE2, TLN2, TLR2, TMED6, TMEM145, TMEM158, TMEM186, TMEM220, TMEM278, TMEM35A, TMEM45A, TMEM72, TMEM95, TMT1B, TNC, TNF, TNFRSF19, TNFRSF4, TNFSF18, TOP1MT, TPI1, TPM2, TRIM17, TRIM35, TRIM46, TRMT61A, TRPM8, TSKS, TSPAN2, TSR1, TSSK2, TTC9B, UBE3D, UNC5A, UNC5D, UPK1A, UPP1, URB1, VEGFA, VLDLR, VWA5A, WASF1, WDPCP, WDR3, WDR4, WDR43, WDR46, WDR5B, WDR74, WDR77, WDR87, WIPF1, WSCD1, YDJC, YPEL1, YPEL4, ZAP70, ZBTB7C, ZC3H6, ZFAND2A, ZFP2, ZFPM2, ZMYND15, ZMYND8, ZNF169, ZNF19, ZNF25, ZNF292, ZNF296, ZNF354C, ZNF395, ZNF469, ZNF568, ZNF593, ZNF624, ZNF750, ZNF791, ZNF805, ZNHIT6
